Paper: PMC3586943 (part 2 of 2)
Gene lists read by software from the paper's tables and supplementary files (Rummagene). Names were converted to human gene symbols, whatever the organism studied; row order is not kept.

Column: mmc1.xls-AllGenes-Unnamed_5
Caption: Supplementary Table S1Human ageing-related genes identified in each of the 10 relevant publications (separate Excel file)
Genes (373): ZFP64, CRADD, RAB21, SFPQ, HNRNPC, CACNG4, GGA2, NBR1, CRIM1, TMX1, A1CF, UBA2, MAP4K3, ARMCX3, ADAM10, CA4, DHX9, ACOT8, C9orf78, XRCC6, SCAND1, KATNB1, GYPC, AGO2, PSMC6, NR4A3, NDUFV3, SCAPER, OR10C1, KIF2C, OLFM1, GRHPR, ABLIM2, TMEM167B, TRIM55, FXYD5, HMGN2, PPIC, CDKN1A, EPC1, MLH3, EEF2K, DNPH1, DGKA, EGLN1, SCN10A, HNF1B, HMGB2, ZER1, KCNK17, H4C3, TRIO, PRPF40A, CLSTN1, FOXO1, CEBPB, SCAF8, GADD45A, ZFP36, ABCG2, PSME3IP1, MT1X, NAP1L1, AHNAK, PTPN3, CBFA2T2, HSPB8, GDA, MRPL12, ATXN1, CERT1, FASTK, DBP, ALPK3, CIRBP, SLC12A2, NOP56, IGFBP6, SLCO3A1, NUBP1, ZBTB8A, CTNNBIP1, OSBPL9, RALGAPA1, PACS1, RPS3A, MORF4L2, TPM3, VEGFC, SRP68, EFTUD2, NDST1, ARHGEF6, DIS3, EHMT1, NSF, CRH, CHRNA1, ISG20L2, RXRG, MOSPD1, GSN, TTLL12, NEK11, MRPS5, UPF3A, GOT2, ARHGAP29, PAM, KLF9, WSB1, ACY3, SLC4A4, HNRNPM, HMGB1, EWSR1, FLOT1, RNF144A, JAK2, OSBPL8, MTX2, ZCRB1, HDAC4, KDM2A, DDIT3, SERPINF1, CD59, SRP54, NUP88, ABCA5, IL16, HMGXB4, NUP98, HSF2, VAMP3, BPHL, STARD13, RPL17, KLF5, TRIOBP, IL17RC, DAAM2, OGT, RNF103, HNRNPK, UBE2B, PML, HNRNPH2, RAB10, RBPJ, RBM22, NTMT1, EXOSC8, MRPS24, SERINC3, RALY, CMTM7, FOXJ3, SON, BMP5, ZSCAN5A, GGT1, GORASP2, TJP2, MRPL41, NAA38, ILF2, PDE4B, COX7C, NUP153, IP6K3, ECHDC2, FUBP3, DNAJC15, HLA-C, MKRN1, GGA3, H3-3B, RAP1B, CYC1, RAP1GAP, CKLF, HPRT1, TMEM9, SIRT5, VPS26A, EIF4H, FST, IL6R, USP6, SLC7A6, SNAP23, RPL3, SLU7, DUT, DTNBP1, CDKN2C, YY1, HNRNPD, UBL5, DDX24, CYP2A6, PCGF2, PCDH17, RBM3, SMARCE1, FEZ2, STYX, POLRMT, CDC42EP3, MDH2, MYH8, GLRX3, LGR5, RBM39, CDH13, COL4A3, ZNF419, TLN2, CREB1, EML4, DMD, ECSIT, KLF7, SERPINA4, SUMO2, MLF1, WDR87, GCN1, HYPK, CADM1, SLC44A2, HNRNPA1, USO1, ZNF785, GLG1, GRN, BUB3, CAPZA2, CITED4, TP63, CLIP1, MAP4K1, FOSL1, ZNF19, WDR4, ACRV1, SLC25A12, EFEMP2, SREK1, HNRNPU, COMT, KCNK4, COL4A5, STAG2, DYNC1H1, TXNDC11, FANCC, ERGIC3, RBMS1, CYP4X1, SGTA, CREBBP, BNIP3, ARHGAP35, TTC4, USE1, WWOX, SDHC, RPN1, VRK3, BCS1L, NRM, ACTG1, TSNAX, MRPL48, ZFP36L2, ATPAF1, PFKFB1, RTN4, SIRT1, PGPEP1, BTNL3, SOCS2, SRSF11, PDLIM5, PRNP, PHF20, CACNB1, TSPAN5, NPM1, DYRK1A, USP1, SLX1B, ELL2, API5, ANAPC5, MBNL1, PSMD5, ATP5MC1, PARD6A, SEPTIN1, H2AZ2, TXNDC9, TRIP12, MADD, TP53INP1, TCERG1, ARHGEF5, CEP350, EHD3, YWHAB, MT2A, ASB12, TGFBR3, SNW1, TRMT5, SSNA1, GHR, MORC3, ZNF385A, PLSCR3, FLRT3, G3BP2, YWHAZ, AGPAT1, SKIC8, GADD45G, ABLIM1, FH, ANP32B, CDC16, GSR, PGM5, PSMB4, CDK2, LAMB3, ICAM1, MATR3, RBMX, HNRNPR, CEACAM4, HTATSF1, RARA, HILPDA, PDGFB, ATP6V0B, HCFC1R1, GPC4, CA3, ANXA7, DPYSL5, PPIA, HPN, NAE1, CD80, CA14, ZBTB35, TOP2B, RAN, MAGED1, PPP1R13B, PHF3, TBXA2R, PALLD, ACP1, TMEM185A, SLC9A2, WDR12, NUSAP1, SEC63, KRAS, MRPS25

Column: mmc1.xls-AllGenes-Unnamed_6
Caption: Supplementary Table S1Human ageing-related genes identified in each of the 10 relevant publications (separate Excel file)
Genes (984): CACFD1, SLC6A8, INSIG1, CCHCR1, PIK3R3, TCP1, SPPL3, MBD4, BCAS3, CHTF18, TFRC, PXN, SPATS2L, COX5A, PBX1, NAMPT, TM6SF1, UBR4, CKLF, ATXN1, SUGP2, LAMP1, GYG1, LUC7L3, TIPARP, RAB31, ADK, TMEM242, PSMB1, SLC35E1, COX11, ADTRP, HSPA8, PHYKPL, HOXA4, WIPI1, MRPL41, SMCR8, SLC26A11, SACK1A, GMCL1, IRS2, NXT1, MRPL18, EIF4E3, SEPTIN7, SUPT4H1, HPGD, ANKHD1, XTBD1, PSMF1, EIF3B, MRPL57, SRRM2, NOP56, ZSWIM8, STOM, EEF1E1, CMC1, EBF3, ZCCHC10, HDDC2, CIAO2A, POLDIP2, GCSH, ZNF541, GOLGA3, SPG7, PECR, LSM3, HMBOX1, PRPF31, FUS, SLC16A1, NDUFB4, MTRES1, PAPOLA, ZNF573, VEGFD, DAPK3, MSI2, ATP2C1, LY6H, STMP1, PAF1, SATB2, ZNF160, NDUFV2, NUDT4, AUH, TADA2B, CAMSAP1, DMD, EIF4E, WDR26, MYOM2, CAMLG, MDM2, LUC7L2, IAH1, KRR1, CSE1L, BTN3A1, GON7, CAMTA1, WDR41, GTF3C1, FAM174B, SOX7, UQCRC2, WLS, SCN4B, HCCS, MAP2K4, KLHL31, SLAIN2, RCL1, CMC2, RERE, FBXO3, SRRT, SLC14A1, CHD8, CIBAR1, NDUFAF5, SON, DTNA, MDC1, CHCHD10, KDM4B, MRPS12, DKC1, SAMM50, CS, USP6, SH3BP5, GDA, PTBP1, TMEM43, FUBP1, PHC2, ZNF274, ELL3, ABI2, PRPF39, STX7, PPP2CB, SENP2, ATP5MC3, ZNF275, NUB1, GHITM, ALDH1A1, DNAJB2, MRPL4, HIVEP2, CHCHD3, FOXO1, PTAR1, ZNF346, PA2G4, TPI1, ELOA, CDK16, ANK2, ACIN1, GLRX2, KANSL1, AK2, COX8A, RIF1, ZNF587, HDAC4, SPRYD7, EIF2D, RBM25, NOP16, IQSEC1, ZFHX3, BICRAL, TECR, UQCRB, COPS8, STAG2, GINS1, PELO, FAM120C, CENPV, DOK6, MMADHC, SUPT6H, NDUFS1, TMT1A, DSTN, DDX24, MTLN, PSENEN, BRD4, PDCD5, MTA1, ELL2, VCF2, NFATC3, LRRC20, FLII, RPRD1A, H2AZ2, USP11, PPA1, EIF3A, PDGFC, FYTTD1, ELOC, SUMO1, GLRX3, TMEM64, HMOX2, GOT2, ATP6V1F, TPRKB, SCAI, SART3, RNF5, ITPRIPL2, TACC1, CLTCL1, CNKSR2, NXPE3, NCK1, YPEL5, SPTY2D1, TBC1D4, MCM3AP, LRRC39, DGCR2, MKRN1, CNOT1, CPSF2, TFDP1, UXS1, ALAS1, RABL3, RBFOX1, MECR, ACP1, MRPS7, FAM133B, PPIC, INO80D, ACBD3, TMEFF2, TRAFD1, DMAC1, KLHDC3, ANAPC1, DLAT, GLUL, SCP2, CTH, CANX, SMIM7, SIAE, IDH3G, GRSF1, TATDN1, BLCAP, ZBTB47, OCIAD1, PLIN5, CDK5RAP3, NDUFA6, COX7C, PAXIP1, SRRD, EIF4EBP2, MAGED2, ATP1B4, QTMAN, COX5B, NKIRAS2, NDEL1, UPF2, PUM2, SLC40A1, GTF3C6, GBA2, MAP2K7, DLG5, SUMO2, HIBADH, HNRNPM, PPID, KLHL27, KLHL6, DNAJC1, PRDX2, DCAF16, ARFGEF1, SCYL2, ATP8B1, TMF1, SURF4, SLC35F5, NT5C2, GNG5, COX20, AK3, PPP6R2, NDUFV3, ITGA9, TRIL, CFL2, WDR6, BOLA3, PLCL1, ANAPC13, MRPL34, RNPS1, RBM15, MTCH2, USP48, PSMD4, LAMTOR5, CAPRIN1, SEC16A, KIZ, HIKESHI, TNRC6A, PLN, PNO1, NDUFB2, UTP14C, NDUFAF6, SPTB, TUBG2, MLX, HSPA9, DAZAP1, UCP2, RHOA, LRRC27, MRPL13, PGK1, MAPKAP1, ERP44, AQP1, TMED9, ZNF551, PHC3, RASSF8, KIAA0232, TIMM17A, MTMR3, ARID1B, NDUFS8, MRPL39, GOT1, DDX54, FOXK2, EHBP1L1, HOMER3, FLT1, GBE1, COL5A2, SAE1, DDX17, RBSN, PCBP2, RHOD, DECR1, MRPL12, NDUFA12, ERLEC1, SLC16A3, ZCCHC24, LRPPRC, DMRT2, GNAI3, ARAP2, XRCC6, MTURN, ASMTL, SOCS7, PEA15, FRG1, NDUFS3, ABTB2, FLAD1, OXR1, RETREG3, PPTC7, ACTC1, RNF7, PKNOX1, TMEM126A, NET1, ITGA6, BRD3, NDUFS2, MRPL47, MIA2, RRAS2, KHSRP, AHCTF1, TIMM21, FAM114A2, TRAPPC2L, UCHL3, NISCH, TNK2, NUDT16, RBPJ, VLDLR, PCGF5, CENATAC, CTSB, POLI, WSB2, TIMM50, RAB3GAP1, ATRAID, PNN, HNRNPC, TXNDC17, PLA2G15, HSPA1A, C6orf136, PSMA1, EMC4, PAIP2, SLC9A8, PTS, FGD4, ARV1, RTCA, SLC25A3, AHNAK, PCF11, UQCRFS1, MAML2, ANAPC10, GTF2IRD2, RHOQ, TM4SF1, CNPY2, SNRNP70, HIGD1A, ITGA8, UBE2J1, RBM18, PILRB, APOO, DUSP7, NAA40, NDUFC1, MDH1, KLHL7, DHX30, CDKN1A, MED27, UBE2A, KPNA4, MRPS33, PIGF, PLA2G4C, CUL5, EIF4EBP1, CYB5D2, MRPL30, IDE, POMT1, MCCC1, MSRB3, PXDC1, USP22, NPHP1, SMARCC2, NUP43, SLMAP, TRMT112, PPP1R9A, ICE2, ATP6V0E1, SRPRB, GDE1, CKMT2, BUB3, CNIH4, SYNRG, SKAP2, KHDRBS1, CDV3, VAMP7, CIRBP, WRN, SF3A1, ZMAT3, CCAR1, VTI1B, FBXO32, DBT, ITGB6, LYRM7, ASPH, MBD6, NDUFB3, DVL3, MRS2, TSPYL4, C1QBP, CCDC152, VEGFA, ICAM2, RBFOX2, ENO1, ASB2, SMARCE1, WDR45B, GSTK1, PYM1, NPRL2, ACADM, HOXA3, FBXW12, SLC49A4, GATD3, ACHE, NUSAP1, SS18, RNF14, UQCC6, ANKRD10, EMCN, NDUFA10, FABP3, ATP5MG, SYF2, EIF5B, PTMA, CSNK1D, EPDR1, ATXN7L3B, CYB5R3, MRPS18A, MCEE, MTSS1, DNAJC19, MGST1, MAT2B, FOXO3, NHLRC2, DIMT1, SULT1A1, SF3B1, PCM1, ISOC1, LACTB, PGAP1, C6orf62, TNS2, MRPS28, ATP5PO, PATL1, FAXC, TGFBR3, ECHDC1, KRCC1, TM9SF2, YTHDF1, XRN1, WDR45, YY1AP1, PDHA1, SCOC, CCNG2, KDM6A, MED19, RNF10, ECSIT, ABCC6, RXRG, AEBP2, DRAM2, PIN4, RABGAP1, CEBPB, CFAP97, PMP22, GRHPR, CYC1, HNRNPA1, MASP2, DCAF11, DDX42, MTRR, GATM, TMEM230, TEX10, IPO11, ISCA1, GCH1, RPL31, XPO6, ESRRA, EFTUD2, TPD52L1, GOSR1, MCUR1, PKIG, RBM26, UQCRH, AIMP1, PSMD1, NNMT, TRIM44, RBM8A, SNX3, TFEB, CAPNS1, FASTKD1, MDH2, UBE2D3, MCMBP, CLTA, NUDT6, POLR2K, NOLC1, SLF2, RAB18, PELI3, LARS1, MTO1, BRD8, UQCRC1, PLAA, SYNPO2, NDUFB5, MPHOSPH8, ARL5A, YWHAQ, NUCB1, BTBD7, TARDBP, NREP, MIMS1, MACF1, ZBED11, GLG1, MOCS2, OSTC, SVIP, SLC25A40, FEN1, CRYZ, UBE2I, MRPL15, NFATC2IP, TP63, AIMP2, ATP5MK, THYN1, IK, VDAC3, SET, FOXC2, AKTIP, SNRNP200, ATP6V1C1, NDFIP1, SLC25A11, DESI2, KLC4, REEP1, SUPT7L, ARIH2, COX7B, CDK5RAP2, VEZT, PEX2, PGF, KDELR2, AGAP3, HSPE1, JPT1, TIMM23, FDX1, TRAPPC13, YTHDC1, ME2, TSPAN31, ABLIM2, TACC2, LRRC8E, CA4, PIAS2, NOL9, SLC4A11, SUPT16H, APLP2, MFF, NXN, FERMT2, UPF1, MFN1, TSTD1, HMGN2, MGST3, OBSL1, CLIC4, IMPDH2, NAP1L1, FDFT1, ZNF518A, SCAF11, RMDN1, GOLGA5, CSDE1, SEMA3C, UBE2V1, PRKAR2A, CRELD2, FUNDC2, CYCS, CCNL2, HTR2A, U2AF1, EDF1, SH3KBP1, VDAC2, LRRC47, TRAK2, USP34, RUFY3, DNAJC21, ZNF266, PDHB, FNTA, EIF3J, HMGN4, RER1, KCNJ11, GGA2, CSNK2A1, MPC1, H2AJ, DNAJC2, MPC2, HECTD3, AP5M1, PARVB, KLHL9, WDR4, PPP2R5C, ANKRD29, SPAG9, ASF1A, NFIB, ANP32B, IFTAP, SUCLA2, COQ3, MRPS18B, ANKH, AKAP8, PTGR1, LYPLA1, CSTF3, PDHX, SRSF6, ZEB2, ACO2, USP28, SLC25A46, PDE3A, PRNP, FOXP1, MAGEF1, RAB11A, ATP5PF, ATPAF1, TUBG1, FAM162A, SCRN3, CPSF7, APOOL, SIRAL1, PTRHD1, RMP64, TMED2, SRPK3, TMEM245, NUAK1, LRPAP1, VGLL3, MRPS22, NID1, CELF2, CTSF, MAPRE3, MICOS10, MCCC2, RBBP6, EPC1, CLINT1, GAPVD1, ATAD1, ZXDA, PALB2, SRSF5, SMU1, ASB12, MRPL36, UBN1, FH, GLUD1, GLCCI1, SNX7, NDUFB8, FGGY, GYPC, RAB7A, NFATC1, KDM2A, HERC4, KIF13B, MYNN, AMBRA1, H2AC6, MRPS15, AGGF1, ZBTB4, STRADB, NPM3, RPS27L, LMTK2, MED7, PUS7, MYCBP2, RBM22, FRY, ACOT13, RAD50, SFPQ, MET, GSTT1, RAB1A, MRPS30, ZNF133, PDE4DIP, CBX7, GGNBP2, NDUFB11, ARPC5L, CTAGE9, TRAM1, MYOM3, MAN2B1, PLAG1, IDH2, TBCK, PIK3R1, PDCD2, NDUFB10, SDHC, PRPF8, CASC3, DDHD2, PHB1, TRMT5, ATG5, DLD, AFTPH, RAB4A, AURKAIP1, ALPK3, HEXIM2, DDX59, PTPN3, ANK1, MLF2, SNX5, BLOC1S2, PNMT, PIN1, SERF2, UIMC1, RAB11FIP3, TLK2, EOLA1, TMEM167A, H3-3B, COQ9, FEZ2, COA1, ETFRF1, MRPL3, FANCE, ARL1, RTF1, SMAD9, INSR, ECH1, FKBP1A, MPP7, NUP153, PSME3, TMEM87A, SLC12A2, NNT, UQCR10, NSFL1C, DPH5, BAG1, MOB3C, DAB2, ATP5PB, PKIA, CA2, PPARA, RPL22, UBQLN2, APPL1, LYSET, PPP2R5D, FSTL1, ZC3H12C, DDAH1, DDOST, PAPOLG, COMMD10, HNRNPL, DNM1L, PPIF, TSR1, PRADC1, MAP2K2, MTX2, EPB41L3, PNPT1, NDUFAF4, CHMP2A, SYNE1, COQ6, SEPTIN9, MBNL2, HECTD4, OXSM, N4BP2L1, BTN3A3, PIGA, USP15, F8, PSME4, AKAP19, MAFK, TMBIM4, RPL3, GPR108, NFIC, C18orf32, PRPF3, SHLD2, ANGEL2, CDKN1C, LONRF3, NRP1, SDHB, ARHGEF7, NUMA1, NIPSNAP2, JAG2, SRF, TPM3, NACC2, BFAR, RGPD8, TMEM33, ALKBH7, CRLS1, SENP6, SP4, TMEM108, CBX3, CAAP1

Column: mmc1.xls-AllGenes-Unnamed_7
Caption: Supplementary Table S1Human ageing-related genes identified in each of the 10 relevant publications (separate Excel file)
Genes (152): ESPN, ZNF285, GPR75, SOX9, PRKDC, PAK1, EFCAB7, SEC11C, ZNF438, ANKHD1-EIF4EBP3, TRIB3, CYP26B1, MORC1, AK1, MYH11, ZNF32, NANOS1, OPN4, PLAT, LCN12, PGK1, FGF19, PNRC2, DOCK7, ST18, DNAH6, RADX, VLDLR, LDLRAD4, SGK1, ZNF3, KCNN1, MPHOSPH8, MYORG, AFF2, ZNF226, GALNT11, RELT, RIMBP3, RALY, ARID5A, TMEM80, SRSF10, BEX2, PLA2G2A, PRODH, SRSF8, DNAJC13, PDXK, USP54, ORC3, GADD45G, CASQ1, TOR2A, DERL1, CERS5, ADAM23, PLD6, APBB3, MYH3, RNF212, ZSCAN18, DERL2, FANCE, OR10H3, NNMT, PRRT3, SIX5, PLAG1, FRMD3, ABHD3, TTL, MOCS2, IP6K2, PLA1A, OCIAD2, NADK, C8orf74, SIX2, SPATA12, UBE2D4, CCDC69, GCHFR, H3C6, PRG4, CD163, RBM28, NPHS1, KLHDC3, UQCC1, GDAP1, LDHA, CHCHD7, GALNT15, HAUS4, GPX2, SARNP, GNPDA1, PHETA1, MLF1, SCUBE2, CLK2, PMEPA1, MYLK4, BTC, RSRP1, ZNF511, FAM222B, ABCA6, ZNF404, HGS, ATP8B1, UTP25, TRAPPC14, WDR17, SCN4B, PPP1R9B, INPP5E, CST11, LYRM7, TAS2R8, TPR, MMP7, PLCD4, CNNM3, RALGAPA2, F5, DENND1C, LRRC4C, MOBP, STRADB, AFAP1L1, ADH1B, RASEF, ZNF638, LGALS9, KLF1, IGFBP5, HPGD, PRKAG3, MYH4, RERGL, RNF13, ARRDC2, VEGFD, CDKN2B, TAF1D, SLFN5, TAF1, PDLIM7, CCNT2, MSTN

Column: mmc1.xls-AllGenes-Unnamed_8
Caption: Supplementary Table S1Human ageing-related genes identified in each of the 10 relevant publications (separate Excel file)
Genes (101): GPC3, CTSD, ST14, TMEM132C, KYNU, PDZK1IP1, MYC, VSIG10L, CTSL, FOSB, NKX2-2, MXD1, IL17C, SNN, CCND1, CITED1, MYLK, FOS, S100A7, B4GALT6, CASP1, CLDN8, FABP7, COL27A1, S100A2, FDFT1, VGLL4, SFRP4, CRYAB, MTF1, FLRT2, S100A9, FUT3, SMARCA1, RAPGEF5, ARHGDIB, SLIT2, ADGRL3, MARK2, ABLIM1, TGFA, ARHGAP32, MKI67, SQLE, BNC1, STX6, RASA4, BNIP3, CD8A, AUTS2, IGFBP3, TP63, HOOK1, PRKCB, NR4A1, CEACAM6, PSMB9, STN1, HMBOX1, CCN5, SPRR2B, PRSS3, STAT3, DLK1, IGF2, NBEAL2, IRF1, CCNE1, TGM3, KLK13, HK1, MAX, CDSN, KIF9, LDLR, TM6SF1, PI3, KRT16, JUNB, EHF, KRT2, IL22RA2, GPC6, UGCG, THBS1, CORO2A, FOXC1, CCL18, OSTF1, KRT6A, APOD, JUN, SOD2, MYO1E, SERPINB2, CCL21, NOS2, INSIG1, PLD1, ZNFX1, FOXO1

Column: mmc1.xls-AllGenes-Unnamed_9
Caption: Supplementary Table S1Human ageing-related genes identified in each of the 10 relevant publications (separate Excel file)
Genes (27): NRG2, SOAT1, AP4B1, CDC16, GNA15, TXK, LGALS3, COL9A3, PCMT1, FDFT1, TMSB4X, PLIN2, STAT4, KAT6A, UFD1, CDK18, PLAAT3, GLIPR1, GNLY, TAF15, SDC4, NDUFS4, CSF1R, FILIP1L, CUX1, RUNX3, KDM6A
